Paper: PMC13246997
Gene lists read by software from the paper's tables and supplementary files (Rummagene). Names were converted to human gene symbols, whatever the organism studied; row order is not kept.

Column: v1.xml-Table_1-Probe
Genes (12): CA9, CD22, CD274, CD33, CD37, CD44, CD8A, EGFR, ERBB2, ERBB3, FAP, FOLH1
